Gene lists read by software from the paper's tables and supplementary files (Rummagene). Names were converted to human gene symbols, whatever the organism studied; row order is not kept.

Genes (14): CASP8, CCND1, CDKN2A, CTNNB1, ERBB2, FGFR1, IGF1R, KEAP1, NOTCH1, PIK3CA, PTEN, RB1, TP53, TP63
Column: NIHMS1511993-supplement-8.xlsx-Table_S7-Table_S7_Clinically_actionable_drug_targets_Related_to_Figures_3_5_6
Caption: therapeutic targets are represented among the cell lines as potential models for drug screens (**Table S7**)

Genes (5): DIAPH2, PLGRKT, SLC47A2, TP63, TRMO
Column: NIHMS1511993-supplement-2.xlsx-Table_S1B-Unnamed_8
Caption: al., 2007, and 8 recently derived lines, which are those with matched blood controls (**Table S1A**)

Genes (30): ACTL6A, ATP11B, CCDC39, DCUN1D1, DNAJC19, ECT2, FNDC3B, FXR1, GHSR, GNB4, KCNMB2, KCNMB3, MFN1, MRPL47, NAALADL2, NCEH1, NDUFB5, NLGN1, PEX5L, PIK3CA, PLD1, SOX2, SPATA16, TBL1XR1, TMEM212, TNFSF10, TTC14, USP13, ZMAT3, ZNF639
Column: NIHMS1511993-supplement-4.xlsx-Table_S3B-Table_S3B_Annotation_of_amplifed_genes_on_chromosome_3q26_3
Caption: lines included in this study (Figure 1A). This amplicon harbors more than 70 genes (**Tables S3A**)

Genes (29): ACTL6A, ATP11B, DCUN1D1, DNAJC19, ECT2, FNDC3B, FXR1, GHSR, GNB4, KCNMB2, KCNMB3, MFN1, MRPL47, NAALADL2, NCEH1, NDUFB5, NLGN1, PEX5L, PIK3CA, PLD1, SOX2, SPATA16, TBL1XR1, TMEM212, TNFSF10, TTC14, USP13, ZMAT3, ZNF639
Column: NIHMS1511993-supplement-4.xlsx-Table_S3B-Unnamed_6
Caption: lines included in this study (Figure 1A). This amplicon harbors more than 70 genes (**Tables S3A**)

Genes (12): CASP8, EPHA2, ERBB2, FAT1, IGF1R, KMT2D, MET, MYH9, NOTCH1, PTEN, RB1, TP53
Column: NIHMS1511993-supplement-7.xlsx-Table_S6A-Table_S6A_Frequently_mutated_genes_in_HPV_and_HPV_HNSCC_cell_lines_Related_to_Figure_5_6
Caption: (KMT2D), and immunosurveillance (HLA-B and HLA-A) (Figures 5A, 5B, and S9; Tables S5 and **S6A**)

Genes (6): BIRC5, BUB1B, FGFR4, INCENP, PIK3CA, TP53
Column: NIHMS1511993-supplement-7.xlsx-Table_S6B-Unnamed_1
Caption: (KMT2D), and immunosurveillance (HLA-B and HLA-A) (Figures 5A, 5B, and S9; Tables S5 and **S6A**)

Paper: PMC6280671
